Paper: PMC3459833
Gene lists read by software from the paper's tables and supplementary files (Rummagene). Names were converted to human gene symbols, whatever the organism studied; row order is not kept.

Column: pone.0046263.s007.docx-0-Gene
Caption: 0.01275, we did not find significant association between the 6 SNPs and glycemic traits (**Table S7**)  Association of 6 SNPs with quantitative traits related to glucose metabolism in European populations. Data on glycaemic traits have been contributed by MAGIC (the Meta-Analyses of Glucose and Insulin-related traits Consortium) investigators and have been downloaded from www.magicinvestigators.org (Dupuis J et al, New genetic loci implicated in fasting glucose homeostasis and their impact on type 2 diabetes risk. Nat Genet. 2010;42:105–116). arisk allele for type 2 diabetes reported in the previous reports. bvalues are log-transformed for the analysis.(DOCX)  Click here for additional data file
Genes (6): AP3S2, GRB14, HMG20A, HNF4A, ST6GAL1, VPS26A
